Gene lists read by software from the paper's tables and supplementary files (Rummagene). Names were converted to human gene symbols, whatever the organism studied; row order is not kept.

Genes (15): CCL18 CCL19 CCL2 CCL21 CCL3 CCL4 CCL5 CCL8 CD274 CTLA4 CXCL10 CXCL11 CXCL13 CXCL9 LCK
Column: cancers-14-05157.nxml--Gene
Caption: accessed on 28 September 2021, and primer sequences used for amplification are shown in **Table 1**  Primer sequences used in quantitative real-time polymerase chain reaction (qRT–PCR)LCKCCL2CCL3CCL4CCL5CCL8CCL18CCL19CCL21CXCL9CXCL10CXCL11CXCL13PD-L1PD-1CTLA4β-actin

Paper: PMC9601110
